Gene lists read by software from the paper's tables and supplementary files (Rummagene). Names were converted to human gene symbols, whatever the organism studied; row order is not kept.

Genes (9): PTGS2 CCN2 CXCL8 NRP1 ITGB5 FAT1 THBS1 EDN1 CDH17
Column: main.nxml-Table_1-Node; main.nxml-Table_1-Ensemble

Paper: PMC11415672
